Paper: PMC9393224
Source: Rummagene, which extracts columns of genes from supplementary tables. Genes are given as human symbols even where the study used another organism, and not in the table's order.

Column: fcell-10-954376.nxml--RBP
Caption: anabolic and catabolic metabolism. We summarized the function of RBPs on these pathways in **Table 1**  General overview of osteoarthritis-related RNA-binding proteins and their functionp54nrbGNL3RBPMSFUSDGCR8YTHDF1METTL3ZFP36ZFP36L1HuRTAI-1TDP43CPEB1SAMD4Nucleolin
Genes (10): CPEB1 DGCR8 FUS GNL3 METTL3 RBPMS SAMD4A YTHDF1 ZFP36 ZFP36L1
